Paper: PMC8727692
Gene lists read by software from the paper's tables and supplementary files (Rummagene). Names were converted to human gene symbols, whatever the organism studied; row order is not kept.

Column: DataSheet_1.docx-5-Upregulated_DEGs
Caption: team (25). These VKH patients appeared evident intraocular inflammation with detailed information listed in **Table S1**  Click here for additional data file
Genes (16): HBM, ANAPC10, RHCE, EPB42, R3HDM4, RHAG, NARF, BLOC1S6, NT5C3A, HEMGN, HBA1, SAT1, ANKRD54, RRAD, MFSD2B, SLC25A37

Column: DataSheet_1.docx-5-Downregulated_DEGs
Caption: team (25). These VKH patients appeared evident intraocular inflammation with detailed information listed in **Table S1**  Click here for additional data file
Genes (11): VCAM1, ITGBL1, FGF14, PGF, DGKG, ADRB3, CYTH4, ADGRG1, TNFRSF1A, SLC24A4, PLAU

Column: fimmu-12-738760.nxml--RNA
Caption: SYBR Green Kit (Takara, Kusatsu, Japan). All primers were synthesized by Sangon (Shanghai, China). **Table 1**  Primers used for quantitative real time PCRGAPDHLATZAP70ITKICOSRASGRP1PAG1PLCG1PRKCQLCKCARD11hsa_circ_0033144hsa_circ_0000233hsa_circ_0000396hsa_circ_0001924hsa_circ_0001320
Genes (11): PAG1, ITK, RASGRP1, CARD11, LAT, PLCG1, ZAP70, LCK, ICOS, GAPDH, PRKCQ
